Gene lists read by software from the paper's tables and supplementary files (Rummagene). Names were converted to human gene symbols, whatever the organism studied; row order is not kept.

Genes (10): AURKA, CDK1, CDK2, FLT3, GSK3B, INSR, KDR, MET, MST1R, SRC
Column: EMMM-10-e9155-s007.xlsx-Table_EV6-target
Caption: that IR3mo may have its effects through its action on several targets (Fig 2; **Table EV6**)  Table EV6  Click here for additional data file

Genes (134): AGTR1, AKR1B1, AKT1, AKT2, AKT3, ALDH1A2, ALDH1A3, ALOX12, ALOX15, ALOX15B, ALOX5, ALOX5AP, AMY1A, APEX1, APP, BACE1, BAD, BCL2, BCL2L1, BCL2L2, BRSK1, CAMK1, CAMK1D, CAMK2A, CAMK2B, CAMK2D, CAMK2G, CCKAR, CCR5, CDC25A, CDC25C, CDC42BPA, CLK3, CNR1, CREB1, CYP1A2, CYP24A1, CYP26A1, CYP27A1, CYP2C19, CYP2C9, CYP2D6, CYP2R1, CYP3A4, DCLK1, DNM1, DPP4, DRD3, DYRK1A, DYRK4, EGFR, EIF2AK4, EIF4G1, EP300, EPHA2, ERBB2, FAAH, FYN, G6PD, GC, GRK5, HIPK4, HMGCR, HSP90AA1, IDH1, LSS, LTB4R, MAP2K5, MAP3K1, MAP4K4, MAPK12, MAPK13, MAPKAPK3, MARK3, MATK, MCL1, MELK, MMP13, MMP14, MMP2, MMP7, MPG, NPC1L1, NQO1, NR1H4, NR1I2, PBK, PIP4K2C, PLD1, PLK4, POLA1, PPP3R1, PRKCD, PRKCE, PRKCG, PRKCH, PRKCI, PRKCQ, PRKCZ, PRKD2, PSIP1, PTGES, PTPN1, PTPN2, RARA, RARB, RARG, RBP1, RBP4, RCE1, RORA, RORC, ROS1, RXRA, RXRB, RXRG, SGK2, SLC25A20, SLCO1B1, SLCO1B3, SLK, SREBF2, STK11, STK3, TACR2, TAOK1, TDP2, TLR4, TNK2, TOP2A, TOP2B, TRPV1, TXN2, VDR
Column: EMMM-10-e9155-s004.xlsx-Table_EV3-target_H_sapiens
Caption: of the compounds identified in the zebrafish and in the C. elegans screens, respectively (**Table EV3**)  Table EV3  Click here for additional data file

Genes (47): ABCB1, ADORA3, CACNA1D, CACNB2, CCNB2, CDK5, CLK1, CRABP1, CRABP2, CSF1R, CYP24A1, CYP27A1, CYP27B1, CYP2R1, DHODH, DYRK1A, EHHADH, FLT1, FLT4, GPR35, KDR, KIT, LCK, LRRK2, MST1R, NR1I2, PDGFRA, PDGFRB, PLK1, PPP3CA, RARA, RARB, RARG, RXRA, RXRB, RXRG, SNCA, SRC, TNNC2, TUBA1A, TUBA1B, TUBB, TUBB1, TUBB4A, TUBB4B, USP1, WEE1
Column: EMMM-10-e9155-s010.xlsx-Dataset_EV3-target_H_sapiens
Caption: compounds identified in the zebrafish and in the C. elegans screens, respectively (Table EV3; **Dataset EV3**)  Dataset EV3  Click here for additional data file

Paper: PMC6180302
